Paper: PMC11605085
Gene lists read by software from the paper's tables and supplementary files (Rummagene). Names were converted to human gene symbols, whatever the organism studied; row order is not kept.

Column: fphar-15-1503064.nxml-TABLE_1-Gene
Genes (5): FTH1, FTL, GAPDH, GPX4, SLC40A1
